Paper: PMC7891556
Source: Rummagene, which extracts columns of genes from supplementary tables. Genes are given as human symbols even where the study used another organism, and not in the table's order.

Column: NIHMS1668578-supplement-S1_Table.csv--EnsemblID
Caption: differentially expressed genes across naive, memory, and activated memory B cells are shown in **Table S1**
Genes (1202): CRY1, JDP2, TMEM263, DGKG, DOK3, IGSF9, PRKCD, GUCY1B1, FZD6, YBX3, CFLAR, RAB33A, LGALS3BP, ZC2HC1A, TRAM2, AK8, PDGFD, PRKAR2B, SUSD3, CNTNAP2, MTMR10, TRABD2A, SLC27A3, BMPR1A, CECR2, CES1, CAMK2D, MPV17L2, RYBP, DOCK7, NLRC5, JARID2, CCDC146, TRIM47, MFAP3L, HES4, HMGN5, CHM, PPBP, STK17A, BATF, SLFN12L, MANSC1, S100A4, CDKN2C, ITGAX, CARMIL3, SORBS2, PRR5L, MDM4, KCNH2, SELENOM, SHISA8, DIPK1B, CHMP4C, ZNF835, EBI3, TOP1MT, CPED1, TVP23A, LAMC1, IRS1, ZYX, HELZ2, S100A6, SLC30A4, TNNI2, HHAT, BHLHE41, CD200, LCK, ITPR1, CD38, ADK, RAB27B, IL3RA, CRACR2B, MYLK, CMTM3, CRIP2, GRN, RARG, HYCC1, ZDHHC19, OSBPL3, DNAH14, SNX18, MMP17, NFATC3, PLPP3, TLE3, RAPGEF5, PDK4, DEF8, UCHL1, AMN, L3MBTL4, DNAJB5, ACSM3, BBC3, NREP, PNPLA7, MARK1, FRZB, SPMIP7, GNPDA1, RNASE6, ARL11, CLEC17A, GP1BA, TENT5A, CYP2R1, PRMT2IP, CA2, SYNPO, PTPRG, PAQR7, ZCCHC7, HS2ST1, PTCRA, ZNF618, ITGA5, LDOC1, CAVIN2, FCER2, TMEM121, ANKRD24, BLVRA, SMARCB1, CABYR, COL4A4, CCDC24, CKAP4, GALNT9, CCR9, CCDC167, TRIB3, HLX, CAMSAP2, GPR171, RMI2, PLPP2, CPNE5, PELI2, PEA15, LYPD1, HSPA8, CDKL5, ACOT4, LMCD1, PLBD1, CCDC50, ADA, PLEKHA6, PI15, SMKR1, XYLT1, SCN4A, UXS1, NFE2, HYI, RIC8B, GPR25, PTPRN2, PAPSS1, STX7, LAPTM4B, SGPP1, SNX30, KHDRBS2, FUCA2, RAB3C, ANKRD50, ZFHX3, ZNF578, CLEC4A, CALHM2, UTS2B, AGPAT5, ACSF2, ATXN1, RAB32, CD9, PTPRK, HMCES, PIK3R6, COL18A1, ICAM2, STAMBPL1, TENM4, PROX1, CLIP2, RHBDL1, U2AF1L4, SPRED2, ANXA2, TCIRG1, ANK3, AIG1, BCL7A, LRP6, SAXO2, F13A1, MYO15B, CAMK2N1, ARHGAP6, KCNN4, PRKCI, SYT1, CDHR3, CDK6, TIAM2, CMTM5, STX11, NSD3, ENPP1, FOLR2, BTN1A1, PPFIBP1, CYB5A, ZNF154, MPIG6B, LARGE1, TNFRSF1B, SSBP3, BBOF1, PTRHD1, HIRA, ADPRH, NSUN7, ARHGAP31, ZNF667, ZNF727, ZNF418, GPT2, S100A13, PKHD1L1, ITGB7, XKR6, PSMB9, CASP10, ATP8A1, ABCC3, MT2A, PCBP3, CCN2, KLF7, BMERB1, EEPD1, SERPINF1, SDR16C5, SPIN3, KMO, UACA, HAGHL, STIM1, TRIM58, AFDN, IL21R, CHRNA1, CAMP, XKRX, H2BC12, GPR15, MGAT4A, TUBB2A, BMP3, CARMIL1, PHACTR2, ITGAM, S100A10, MCRIP2, ABCA1, SLC38A1, GAB2, PTPRJ, TNR, PLPP5, NKG7, CD69, SLC35D4, PF4V1, CCDC152, STMN3, TNFSF9, DBNDD1, PRSS21, CCND3, NRGN, CHML, ESAM, PPARGC1B, PRKD1, SLC39A8, CNKSR2, ANKRD33B, BATF2, GAPDH, ATP1B1, CCL3, MNMIP1, SLC19A2, MYCT1, GPA33, DHCR24, ADGRE5, FKBP1B, HOMER2, TBX21, GOLM1, SMIM10, PLP2, TIGD6, SLC16A4, RRBP1, GPR183, CARM1, SNED1, PLAAT4, VAV3, ANG, SAMD12, SCRN1, DGAT2, H2AC25, DSP, PERP, ASCL2, DUSP2, TMEM163, CTSA, STRADB, BID, LINGO3, DRC4, ADAM9, CLEC2D, PRPS2, ENG, COL19A1, OLFML2A, FARP1, PCBD1, ENPP2, RTKN2, DOK7, TCL1A, SCIMP, PCSK1N, PYROXD2, FBXO2, SPATA18, TAP1, TNFRSF25, HCK, H4C9, VWA7, ACTA2, ADPRM, ARL14, KLF13, CCNE1, NIBAN1, MAP10, SLC25A29, EPS8, MACROD2, RAB31, DUSP6, SMTN, NKX6-3, SAMHD1, CD247, GDPD5, LTK, HSPA1A, KCP, LRATD2, NRROS, IL4R, BTNL9, WEE1, GUCY2C, LAX1, FUT7, IL6R, IL6ST, FMN1, SATB1, OR2L13, LGALS1, BAIAP3, NEDD9, TDRD15, SEPTIN8, KCNIP2, WDR17, PTMS, ACP5, NETO2, TLCD1, SH3RF3, FAM53B, NIPAL4, SNX22, MEGF6, AQP3, MXI1, AGAP3, WSCD2, DDIAS, DUSP15, SNCA, FMO5, PCDH9, ROBO1, DLL3, C8orf88, ADARB1, FMNL3, PIK3C2B, TRIM69, ST6GALNAC3, LILRA4, SOWAHD, SLC16A7, BLOC1S2, CXCR3, CLEC1B, EVA1C, MSC, RAB25, UBXN11, JPT1, ZNF333, DACT1, IGFBP4, FZD1, IER5, FAM111B, IRS2, MYO1F, ITGA2B, SNTG2, NAP1L2, GRAMD1C, CD72, TNFRSF18, RETREG1, CD96, KREMEN2, PLEKHB1, ST14, PPM1M, SOX5, CORO1B, IFI30, GNG8, BCAT1, GNB4, CEP15, LEKR1, CFAP263, TUNAR, MCOLN2, PHACTR1, PLEKHA1, CERS6, ZNF229, CDKN1A, CCDC32, FAM177B, FLT1, ZNF433, ADGRD1, ENOSF1, ALKAL2, DTX4, SLAMF7, ICOSLG, CBR3, TPST1, CD80, CLDN5, BCL2L10, EYA2, HS3ST1, BTBD3, LRRN1, FCGR2A, CSRP1, IL7R, CD5, WDSUB1, TM6SF1, SEMA7A, PLEKHG7, CD1C, WWC3, PBX4, CDCA7, WNT16, GPRIN3, RUNX2, ZNF385A, NABP1, ATRNL1, BCL2A1, CRIP3, LYST, CYSTM1, MICAL3, CDYL2, PHLDB2, S100A11, EGR1, ZNF791, LIME1, IL18R1, SH3BGRL2, TP53I3, PAG1, CHAF1A, NUGGC, GAB1, SORL1, GRAP2, MTHFD2, LHPP, CHI3L2, SOCS5, CHRFAM7A, ZNF677, TMEM71, SEPTIN5, SHCBP1, TMEM273, TNS3, F2RL1, SCX, SOBP, CYFIP1, GRAMD4, SLC35D2, CFD, CDC42EP3, TREML1, CHST7, KIF21A, LIX1, HSPG2, SELPLG, SLC2A5, EPHA4, USF3, PLXNB2, OSBPL1A, PEBP4, SLC9B2, TBC1D8, ZNF804A, GPC4, RAB36, EEIG1, SOX7, PDE7B, RNASE4, CCDC78, SNTB1, ATP10D, DGKE, MIXL1, LEF1, LKAAEAR1, TEX9, TMEM220, EHD3, TFPI2, RGCC, DACH2, LCN2, SLC26A6, GPR34, SIPA1L1, PTP4A3, KCNH8, WDR49, TSACC, SCML1, ZNF296, LDHB, SYBU, SAMD3, LMNA, AP1S3, CYRIA, ZWINT, TICAM2, ZNF492, IL10RA, PLEKHA2, PARP3, TNNC2, ESPNL, LGMN, ARRDC4, HLA-DOA, RGL2, SIT1, GLRA3, KIAA0319, GALNTL6, ITM2C, IL5RA, MCF2L, GGT1, GABPB1, MAML3, GALNT3, C1orf216, CD70, CCND2, PDE9A, SLC12A3, SLAMF6, PPP1R3G, CHL1, NEURL1, SPRY1, PAIP2B, EML6, ENO2, HS3ST3B1, HMOX1, NCOA7, CORO2B, SLC9C1, ITPRIPL2, SLC4A8, HOXB2, TMEM40, GPR160, KEAP1, GABARAPL1, SIAH2, MEF2C, SPINK2, FBLN5, TXN, PTGIR, H2AC4, IQGAP2, RPS6KL1, SMCO4, EPHX2, RBPMS2, ARMH1, NOL4L, CST7, CLIP4, SERINC2, TMEM14A, NCK2, RBM47, SERTAD3, TREML2, ATAD3C, BEND5, PRKCE, SSPN, L1TD1, SEMA4A, SESN1, HBEGF, PIEZO1, P2RY14, CCR7, C12orf42, PPP1R14A, TSPOAP1, FAT1, LGALS3, SLC18B1, BCAS1, TCL1B, TESC, CD200R1, CCL4, CD300A, KLF10, MSRB2, SMIM3, CPD, PLD5, DAAM1, TUBB4B, ARL4D, MPPED2, FMO1, GLUL, PTAFR, ABHD17B, C19orf38, NR2F6, ALPL, LMO4, GP9, GMPR, PYCARD, HNRNPLL, CORO2A, HPGD, PLXNC1, GK, IL7, KLK1, SYN3, ZDHHC14, TCTN1, DEGS2, IL18BP, PRICKLE2, MPV17L, LST1, KIF1C, GAS2L1, PDP1, VPREB1, PACSIN1, SLC35G1, MYO7B, PDE3B, AASS, SELL, MATK, CDCA7L, ABCA3, ITGB1, TSPAN13, FOXO1, RHPN1, ATP1A1, NCF2, SPATS2, ILDR1, SOCS1, ST7, COL6A2, FAM81A, SAMSN1, EPS8L2, TRIQK, PAQR4, GBGT1, SPEF2, CREB5, FGD6, RASSF6, VIM, BCL6, LY96, CD58, RPS6KA6, RFTN1, FANCB, CBFA2T3, NRN1, SYNJ2, UGGT2, AFF3, DAPK2, RAB30, RORA, SLC25A25, TSPAN2, TSC22D1, GLRX, HFE, HDGFL3, ABAT, SULT1A1, LRP5, THRB, SYT17, RNF24, SLC9A7, STAG3, SYNGR1, PXDC1, ACE, CD300C, THEMIS2, RTL5, AGO2, PHGDH, IMPACT, RAB3A, ZNF415, CAMK4, KCTD12, PGBD4, ARHGAP22, BHLHE40, CAPN2, TUBA8, FAAH2, DPPA4, PF4, UCK2, SLC1A5, NETO1, HELQ, CNN3, WNT10A, TMEM38A, DNASE1L3, RADX, H2AC6, SDK2, MLKL, CAV1, IGLL5, CXCR4, PRCP, TRIB2, ADAMTS6, SP140L, NEXMIF, TBXA2R, MILR1, TRMT9B, NTNG1, KCNG1, TGM2, EIF2AK3, TNFSF13, SGPP2, KANSL1L, RHOBTB3, TNFRSF13B, SH3RF1, STAP1, CTNND1, FAHD2B, AFF1, NECAB3, PNMA5, EGLN3, RASGRF1, ABLIM3, BAZ2B, ST3GAL2, VSIG1, SIRT4, TAPT1, ZAP70, SPARC, CLU, FA2H, CD68, TTC28, SGK1, HACD4, ATP2B4, SCCPDH, POGLUT3, TFEB, CLEC4C, APLP2, SLAMF1, HECTD4, RASL11A, GPRC5D, CERK, IRAK3, GHRL, LDLRAP1, NEK6, NRCAM, PPM1N, FCGBP, EMILIN2, EAF2, SNX29, BIVM, NCF1, CLEC2B, SIGLEC6, MUC16, SLC38A11, ARHGAP21, CLCN4, TNF, RILPL2, ZBTB32, RASA2, FAM241A, CALCRL, ZDHHC18, IL6, SLC30A1, DNAH8, B3GALNT1, ENAH, ST3GAL4, ZBTB38, FBXL16, SGCE, CPNE8, SDK1, YPEL2, DYNLT2B, CD3D, LILRB2, PRSS16, MAPK13, SLC15A2, NSMCE1, PAFAH1B3, DPYD, MAP3K8, NCAM2, ST3GAL1, COA1, AHNAK, MAL, ZNF99, DPYSL2, ZNF318, ELL3, RBM38, ASB2, SERPINB9, MARCHF3, SMOX, VOPP1, NICOL1, NUDT8, CRB3, SARAF, RELL2, ZHX3, RGS2, GLMP, MGLL, GINS4, EVC2, OTUD7B, AUTS2, FXYD1, CBX8, FGL2, SERPINF2, DSEL, PRDM8, AKAP7, ZNF665, FZD3, BTG1, SSBP2, DZIP3, CCL28, FABP5, BTLA, SYTL3, SNTA1, VCPKMT, HLA-G, ACVR2A, CALCB, TUBB1, TMEM123, ATP1A3, INPP4A, TBXAS1, CDC42EP1, PLAAT3, TUBB4A, SLC9A9, CRIP1, CXCR5, F8, H1-10, DNAJC5B, TK1, SLC16A3, ARID3A, COL9A3, KISS1R, ACTN1, COTL1, BACH2, ZBTB16, RGS18, ZYG11A, CSGALNACT1, FCRL1, RPRML, SLF1, CEMIP2, MLLT3, DENND6B, MT1F, CYB5R2, TRANK1, TCF7L1, ITPK1, S100Z, GSN, SOCS3, HLA-C, MAST4, AKAP6, ACAP3, NLGN4X, ANXA4, TMLHE, FN3K, RP9, KAT2A, DTX1, TSPO, MT1X, CAPG, INSIG1, COXFA4L2, MYO1B, IFNG, GPR150, KCNMA1, JCHAIN, SLC25A23, MEIS1, CLEC4G, LIMA1, H3C10, PTPN7, PYHIN1, RAB27A, SLC8B1, AFMID, ZNF300, RPP25, MAPK11, MMRN1, ENKUR, ADRB2, LRRC56, EPB41L2, RGS16, DLGAP1, MSMP, EVI2A, FAM169A, TLCD4, KAZN, ADAM23, NT5E, NXPH4, ZNF562, ITPKB, ZNF135, TREM1, PIK3IP1, DHRS9, TOB2, AICDA, DGKD, SPAG1, KLF4, MMP28, MIDN, CD1A, LRP8, RHEX, HVCN1, CPXM1, HACD2, MNDA, ANKAR, NEIL1, OGFRL1, NUDT19, CD82, CHAD, GATA3, SLC50A1, SH3BP2, MARCKS, CLNK, AIM2, CCDC69, DDAH2, COCH, ALOX12, CALHM6, THEM4, APP, CD86, RAB43, TFEC, ZNF471, CLMB, SHISAL2A, TRAK2, PLAAT2, PDK1, ZMIZ1, SESTD1, CCDC88B, CCR2, APBB2, CD27, LAIR1, FCRL3, GALNT6, DMKN, BIK, CD3G, ABCB1, POF1B, BCAR3, EPB41L4A, SLC37A2, TTC24, ARHGAP32, HSPA1B, CLEC11A, DAZL, PPFIBP2, PFKM, DCBLD2, TOX, PLCD1, HOMER3, PANK1, TMEM255B, ABCB4, DMTN, TCF7, RAB13, DDX43, INKA1, CD151, SMPDL3A, ETV7, RAP2A, TREML4, HTRA4, FAS, LHFPL2, SGK3, EPB42, HIPK2, ZBTB37, COL4A3, TKT, P2RX1, STAC3, JAM2, NPIPB11, MCM6, TBC1D9, SCN3A, MAP1LC3A, SKAP1, ARHGEF5, LPXN, TRERF1, MPZ, ABCC4, PHETA1, CREB3L2, IL2RA, MYBL1, ATP6V0A1, GALNT2, SMPD3, TIGD3, ABCD2, CEND1, MYO1E, GPM6A, SLC40A1, MCTP2, TOR3A, TIGIT, FGF9, NR4A3, STARD9, GPR155, PEG10, LCP2, H1-2, IKZF2, TRAPPC3L, H4C8, SH3BP5, IL15RA, GCNT1, MAP7, MYO5B

Column: NIHMS1668578-supplement-S1_Table.csv--GeneName
Caption: differentially expressed genes across naive, memory, and activated memory B cells are shown in **Table S1**
Genes (1202): DOK3, ANK3, GALNT6, LAPTM4B, LY96, FAM241A, RYBP, SESTD1, MCOLN2, CDCA7, TMEM220, GPR160, RGL2, GINS4, LCP2, FXYD1, MAP3K8, MCM6, SCCPDH, ETV7, ABCC3, KCNH2, MNMIP1, ENG, MNDA, SLC38A1, TNFRSF13B, CCND3, ARHGAP6, LHPP, CA2, PCSK1N, S100A10, GABARAPL1, FMO5, DNAH8, ATP6V0A1, TIGIT, SLAMF1, SLC2A5, WNT16, CALHM6, MT1F, PNPLA7, ENKUR, STAG3, H1-2, PLAAT2, TSPOAP1, SPAG1, PCDH9, NEDD9, CNTNAP2, MACROD2, ARRDC4, VIM, PF4V1, TLE3, SNED1, MPV17L, ZDHHC18, TUBB4B, PHACTR2, PRPS2, INKA1, TCIRG1, NIBAN1, SMPD3, EMILIN2, BTBD3, SPMIP7, BCAS1, ANKRD50, NREP, RP9, TRIM58, DNAJC5B, PYROXD2, ENOSF1, FBLN5, MARCKS, RBM38, S100A4, GABPB1, L1TD1, APLP2, PTMS, HOMER3, ZNF154, TRAK2, SLC19A2, VSIG1, RPP25, PTRHD1, ABAT, SLC16A7, KLF10, RBM47, MPZ, SLAMF6, GPT2, ZNF418, CARMIL1, GHRL, KCP, GSN, RARG, SOCS1, KREMEN2, AUTS2, TCTN1, BTLA, CD300A, XYLT1, FUT7, PIK3C2B, TIGD6, SYNPO, TBC1D9, PCBD1, BEND5, ACE, LIME1, ST3GAL2, RILPL2, STAP1, S100A13, CYB5A, ZNF296, KLK1, NTNG1, IRAK3, SYBU, TOP1MT, LOC102724971, GPM6A, DBNDD1, PRSS21, ITGB1, SMCO4, CDYL2, DAZL, B3GALNT1, WEE1, MAP7, PPM1N, HACD2, GLUL, SLC9A7, IL5RA, MDM4, MEF2C, TOR3A, EBI3, HSPA8, BCL2L10, ADRB2, TSTD3P, CST7, EPS8, ATP10D, GPR155, MICAL3, SERINC2, KLF4, UGGT2, PDE7B, GBGT1, ASB2, DNASE1L3, IMPACT, LDLRAP1, PRICKLE2, PACSIN1, ACTA2, MT2A, KMO, SLC4A8, GAB1, HOXB2, OR2L13, OTUD7B, MILR1, AFF1, PTPRG, F8, HOMER2, CLEC4G, CDKL5, SPRY1, JPT1, NR4A3, ESAM, ANG, ZNF471, LST1, ANXA2, MAP10, STIM1, RGS16, DHCR24, KCNN4, RAB36, ICAM2, RASA2, DPPA4, CAMP, MMP28, DTX1, NCF2, SLAMF7, AGO2, SMIM10, TICAM2, ZNF804A, MFAP3L, CD96, FLT1, SULT1A1, GDPD5, IL18BP, MT1X, CLU, SUSD3, CHRFAM7A, HECTD4, SDK2, EYA2, S100Z, SEMA7A, SIPA1L1, DRC4, KCTD12, LRATD2, PLEKHA1, APP, DDIAS, GPR171, BCAR3, PRDM8, NCK2, HMGN5, UBXN11, ZBTB37, POGLUT3, PTCRA, FAM177B, CHN2, TNR, GRAMD4, SPARC, SH3BP5, ATXN1, PAQR4, FARP1, HMCES, BCL2A1, SYNGR1, LINGO3, DUSP6, CFLAR, FCGR2A, PDK4, LCN2, RAPGEF5, ST3GAL4, CHAF1A, ST7, ABCB4, ASCL2, GRAMD1C, CARM1, SH3RF1, CHRNA1, AKAP7, ADGRE5, MARK1, PPBP, CPED1, HIPK2, EAF2, SPINK2, ZNF727, CLEC4C, IL21R, TFEC, SLC35D4, SSPN, ADPRH, ZNF433, TCF7, AHNAK, MYO7B, SYT1, SIT1, SATB1, GPC4, UXS1, HSPG2, TRAPPC3L, COCH, ABCD2, H3C10, ZHX3, MPIG6B, AFDN, CHAD, TNS3, ATP1B1, TCL1B, CLEC17A, PDP1, ATRNL1, RAB25, PLPP5, ARHGAP31, SLC25A29, IFI30, CCDC32, DMKN, PDE9A, AFF3, SESN1, ACAP3, GPA33, TNFRSF1B, MAP1LC3A, FKBP1B, TSPAN13, SGK1, CD70, ITGA2B, CEP15, TRIB3, P2RX1, MLLT3, SLC38A11, CCND2, SNX29, SLC26A6, PRKCD, UCHL1, SCML1, HELZ2, MPPED2, ZYX, BMERB1, AP1S3, NEURL1, SMTN, ALPL, SMPDL3A, ILDR1, CCDC24, CLEC4A, RGCC, IL6R, LRRN1, LKAAEAR1, GAPDH, PRR5L, ST6GALNAC3, DSP, CPNE8, CBR3, RTL5, ZC2HC1A, VAV3, EVA1C, SLC40A1, SMKR1, HCK, FZD1, TXN, ABCB1, TBC1D8, FZD6, CCDC78, RAB31, BTN1A1, SNX18, HS2ST1, ZNF135, SLC16A4, PLEKHB1, CCDC88B, ACTN1, DZIP3, C8orf88, UCK2, TUBB2A, SH3RF3, NEXMIF, FMO1, ZNF492, RADX, RAB32, ZDHHC14, KLF13, NAP1L2, MMRN1, NUGGC, ZBTB16, TSC22D1, PPP1R3G, CCDC69, ENO2, SLF1, DUSP2, RASSF6, DLL3, KCNH8, STAMBPL1, MSMP, PLXNB2, DDAH2, CRB3, RELL2, SHISA8, TMEM273, TRABD2A, EEPD1, DIPK1B, XKR6, NSD3, SAXO2, CHL1, HYCC1, SDK1, BCAT1, NRROS, SERPINF2, TMEM163, CD68, CDC42EP3, TMEM38A, PYCARD, MYO5B, RBPMS2, RAB13, ZNF578, PNMA5, PHGDH, HLA-DOA, PANK1, GPRC5D, PTP4A3, GLRA3, PLXNC1, IL10RA, CORO2A, TK1, TESC, XKRX, WWC3, KCNIP2, MAPK11, STX11, ZWINT, TCL1A, AKAP6, FCGBP, TMEM263, TRERF1, PRKAR2B, SLC35D2, ITPKB, H4C9, CD69, PLPP2, JARID2, CCR7, BTNL9, FAM111B, PRCP, TRAM2, CRY1, WDR17, RHBDL1, FBXO2, RAB27B, MXI1, HELQ, MCF2L, CAMK2N1, AICDA, LGALS3, NEK6, PTPN7, PSMB9, ACP5, ITGAX, BTG1, KAT2A, ZNF318, MPV17L2, IL6, ZNF665, TREML1, SCX, CALCRL, NCF1, SYTL3, ZNF229, HSPA1B, C19orf38, DSEL, TMLHE, OSBPL3, CREB3L2, DGKG, MANSC1, ATP1A3, CD27, ZMIZ1, LMNA, ST14, TUBB1, CAPG, LRP5, TCF7L1, SCN3A, LAX1, RASGRF1, PPM1M, CRIP2, H2AC6, PELI2, RORA, IL7, MAPK13, CEMIP2, CSGALNACT1, PTPRJ, TREML2, CD82, VCPKMT, SLC15A2, DMTN, EPHA4, CD38, SLC37A2, SPIN3, ZNF791, SLC50A1, LIMA1, PAFAH1B3, SH3BP2, CHML, NXPH4, TBXAS1, RAB3C, PLAAT3, LAIR1, RASL11A, CD9, NLRC5, EGR1, LDOC1, ITPK1, SORBS2, DACT1, TREML4, LGMN, MIDN, CEND1, ADARB1, DUSP15, CFD, ELL3, TSACC, PPFIBP2, TRIB2, ANKAR, CLCN4, RAB30, IL4R, BACH2, KANSL1L, VPREB1, MATK, BATF, RHOBTB3, PLP2, MIXL1, LYPD1, HNRNPLL, PLAAT4, ARID3A, CLEC2B, SCRN1, TNNC2, FN3K, CCR2, IL2RA, TKT, GALNT2, LGALS3BP, AMN, EPS8L2, NSUN7, CHM, ST3GAL1, LDHB, TOB2, CTSA, SIRT4, LRP6, H1-10, CRIP1, ANKRD24, GOLM1, PHACTR1, NICOL1, H2AC25, MSC, CYFIP1, FGD6, TSPO, ANXA4, NCOA7, CALCB, TFPI2, CXCR4, SOX7, CECR2, MYO1E, CASP10, MEIS1, SMIM3, LEKR1, LTK, THEM4, EVI2A, CDC42EP1, GPR183, TOX, TTC24, PFKM, KCNG1, PRKCI, OGFRL1, SOX5, GNG8, CD200R1, GRAP2, HES4, ARL4D, TLCD4, DGKE, RMI2, ARMH1, KIF1C, NLGN4X, HLX, NOL4L, SAMD12, ZBTB32, RPS6KA6, LPXN, RETREG1, ARHGAP22, CDK6, LIX1, FCRL1, RNASE4, MLKL, RNASE6, ARHGEF5, PTAFR, MAML3, ZNF677, CD86, PPARGC1B, AK8, ALKAL2, SELENOM, ABCA3, NETO1, NFATC3, HFE, TP53I3, HLA-C, IGFBP4, ANKRD33B, DAAM1, CD5, STX7, PPP1R14A, COL4A4, FANCB, GUCY2C, PDGFD, TGM2, CCDC152, CD300C, ITGAM, TBX21, BCL7A, DNAH14, SHCBP1, PRKD1, IL15RA, FAM81A, CCN2, SNX30, YBX3, CTNND1, F2RL1, SLC18B1, BBOF1, MYO15B, CES1, TFEB, SAMSN1, GGT1, JAM2, LCK, DACH2, ENAH, NRGN, PLEKHA2, PLPP3, IER5, MYO1F, ITGA5, SPATS2, ADK, CCL4, CLEC1B, TREM1, CAPN2, SGPP2, KCNMA1, NCAM2, PRMT2IP, CSRP1, NETO2, C12orf42, CFAP263, CD151, PIK3R6, CLIP4, BAZ2B, FOXO1, SLC9A9, H2AC4, ABHD17B, CLNK, HSPA1A, LGALS1, EVC2, TVP23A, ZNF618, CD3G, RHPN1, SORL1, SYNJ2, IQGAP2, COTL1, MTHFD2, BHLHE41, LARGE1, MAST4, GATA3, CCDC146, ENPP2, LAMC1, SOCS3, WDR49, SGK3, RUNX2, MGLL, MGAT4A, LHFPL2, GUCY1B1, LILRB2, COXFA4L2, HBEGF, NPIPB11, FRZB, CRIP3, TLCD1, BATF2, CPNE5, DENND6B, ABCA1, GALNTL6, TNNI2, PAG1, MCTP2, BIVM, CLEC2D, FAM53B, SCIMP, IKZF2, ABCC4, FAHD2B, INPP4A, ARL11, P2RY14, RHEX, NUDT19, NRCAM, KHDRBS2, RAB43, GPRIN3, ZNF385A, HTRA4, RIC8B, CHI3L2, ARHGAP21, NUDT8, SCN4A, TUNAR, CCDC50, CDHR3, AIM2, SLC25A25, CAV1, PIK3IP1, TRMT9B, RFTN1, CDCA7L, MMP17, NABP1, BHLHE40, RRBP1, CAMSAP2, CDKN2C, GALNT3, RTKN2, EPB41L4A, CNKSR2, SERTAD3, ZNF333, CKAP4, ATAD3C, ENPP1, PDE3B, PGBD4, SPATA18, CBX8, POF1B, PIEZO1, ACVR2A, MYLK, COL9A3, SPEF2, PLCD1, CORO2B, SERPINF1, SLC35G1, COA1, CXCR3, EHD3, PAPSS1, TUBA8, TRIM69, FZD3, TMEM14A, NT5E, EEIG1, KIAA0319, ACOT4, SSBP2, GRN, DGAT2, COL18A1, COL4A3, COL6A2, STMN3, PEG10, ZNF300, HAGHL, LRRC56, EPB41L2, DAPK2, CCR9, DEGS2, HYI, APBB2, SARAF, CDKN1A, SH3BGRL2, RGS18, VWA7, HACD4, TMEM255B, FOLR2, FAAH2, H4C8, BMPR1A, DDX43, GPR25, ZAP70, PLEKHA6, TMEM40, STK17A, IL3RA, HIRA, ZNF415, CREB5, ATP8A1, CALHM2, C1orf216, CORO1B, CYRIA, FGL2, HVCN1, DPYSL2, RPS6KL1, RNF24, GP9, CPD, GPR34, CBFA2T3, SMOX, NIPAL4, STARD9, MTMR10, DHRS9, DNAJB5, TNFSF9, HHAT, MYO1B, MYCT1, PI15, SSBP3, S100A6, PKHD1L1, CYSTM1, ITPR1, IL18R1, GP1BA, SLFN12L, PTPRN2, PERP, ADAMTS6, BLOC1S2, SHISAL2A, NSMCE1, DEF8, FAM169A, CERS6, SP140L, CABYR, TTC28, TRANK1, PBX4, GLRX, HMOX1, SLC27A3, LEF1, ZDHHC19, GALNT9, CMTM3, GPR15, BLVRA, CD1A, CD247, ZFHX3, TRIM47, TUBB4A, AFMID, CRACR2B, SGPP1, TNFSF13, MUC16, ADA, SOCS5, FAS, IFNG, GAS2L1, CCL28, SLC30A4, WDSUB1, INSIG1, TDRD15, DOCK7, EML6, TAPT1, CCDC167, CLEC11A, LILRA4, MSRB2, NFE2, PEA15, FCRL3, UTS2B, SPRED2, TMEM71, CD58, PRSS16, SLC16A3, SNTB1, DLGAP1, ACSF2, ADAM23, DCBLD2, TM6SF1, FA2H, YPEL2, DTX4, FGF9, BIK, HLA-G, NECAB3, RAP2A, S100A11, SYN3, SNX22, DOK7, BMP3, ITGB7, TBXA2R, CD80, PPFIBP1, CYB5R2, PHETA1, ZBTB38, STAC3, PDK1, SLC25A23, UACA, ATP1A1, OLFML2A, TIGD3, MEGF6, SLC39A8, CAVIN2, PXDC1, SGCE, ZNF835, NKG7, H2BC12, EPHX2, CXCR5, CAMK2D, BID, DPYD, BBC3, CERK, IGSF9, FBXL16, ATP2B4, USF3, NR2F6, ZNF667, SIGLEC6, IRS2, MCRIP2, MYBL1, PROX1, GK, LMO4, SOWAHD, WSCD2, BCL6, SLC8B1, CARMIL3, ADPRM, ABLIM3, ZCCHC7, PLD5, THRB, RAB27A, CD1C, GAB2, GMPR, AQP3, CD72, NEIL1, CAMK4, PHLDB2, AIG1, EIF2AK3, PAIP2B, L3MBTL4, CNN3, GNB4, KISS1R, ICOSLG, ITPRIPL2, IL7R, RGS2, KAZN, CLMB, TENM4, TMEM121, ROBO1, SLC1A5, FUCA2, IGL, TRIQK, WNT10A, IGLL5, CPXM1, FCER2, NKX6-3, JDP2, KLF7, FMN1, TIAM2, SKAP1, SLC9C1, TNFRSF25, DYNLT2B, PYHIN1, TEX9, THEMIS2, GLMP, IL6ST, IRS1, TENT5A, JCHAIN, FAT1, ALOX12, ARL14, PAQR7, TAP1, SNTG2, AGPAT5, CCNE1, CLDN5, AASS, ZNF99, SLC12A3, FMNL3, RPRML, CD3D, CD200, PEBP4, PF4, SLC30A1, SYT17, DGKD, NRN1, ADGRD1, SELPLG, TNF, F13A1, EGLN3, STRADB, TSPAN2, ITM2C, CMTM5, ACSM3, AGAP3, PRKCE, CCL3, BAIAP3, ZYG11A, PCBP3, CHMP4C, GNPDA1, EPB42, SIAH2, ADAM9, LRP8, KIF21A, SAMD3, SDR16C5, ESPNL, LYST, SNTA1, MAL, HS3ST1, RAB3A, PTPRK, ZNF562, PTGIR, SOBP, HS3ST3B1, SLC9B2, SERPINB9, TNFRSF18, SELL, CHST7, HPGD, SMARCB1, SAMHD1, COL19A1, KEAP1, TPST1, CYP2R1, GPR150, PLBD1, GCNT1, SEMA4A, OSBPL1A, TMEM123, U2AF1L4, VOPP1, FABP5, PARP3, ARHGAP32, PLEKHG7, LMCD1, CLIP2, RAB33A, SNCA

Column: NIHMS1668578-supplement-S2_Table.csv--EnsemblID
Caption: across naive, memory, and activated memory B cells are shown in Table S1 and **Table S2**
Genes (427): KIF11, FNIP2, RAB31, N4BP2, TCN2, PLAAT2, CELA1, CLEC9A, CPTP, PAQR4, ROGDI, CCDC167, SPMIP6, EGFL7, SUB1, LIMK1, TP53I3, BOC, SACK1H, ARPC5, SOCS2, SRGAP2B, CMTM3, CD99, GLIPR2, ANO8, PLXNC1, PLA2G2F, JOSD2, NICOL1, HOXB7, WEE1, ZBED2, LGMN, CPPED1, CUX1, SIGLEC6, POU4F1, CRIP1, KEAP1, TAS1R3, GZMM, OPTN, CDC20, LMAN1L, IL3RA, IFNLR1, SERPINB8, MACC1, BLMH, CCDC24, PYCARD, PIH1D1, SANBR, BIK, CD4, IQGAP2, GZMH, SUSD1, MKI67, RGCC, ZYX, LDLR, VAMP5, PDE1B, CDK1, SMIM14, SPATS2, FCRL5, GPR34, CYRIA, CRACR2B, RAD17, EFHD2, FLNB, CAPN1, TFPT, S100A11, PLPP2, TNF, DNAH8, BATF, PLEKHD1, TRIM59, BHLHE40, PARM1, PHF19, PTP4A2, SCX, TGFBI, TXN, CD226, TMIGD2, CDKN3, TRIP10, PIK3R6, CDK2AP1, CD300C, MAP1A, STAC3, MS4A6A, MT1E, SERPING1, COMMD4, SPR, BAK1, HCST, CNFN, CEP15, ADAM15, CDK5, ARMC2, ESYT2, DST, MRPL40, CXCR3, IRAG2, LITAF, HSBP1, SHTN1, MAP1LC3A, ASPM, BFSP2, PTPN18, SRGAP2, SERPINB6, IDO1, ILK, CCNE1, PLEKHO2, VSIR, GLUL, SMCO4, CPVL, MTCH2, TNFRSF1B, CALHM2, CACNA1D, FABP5, MGLL, PTGDS, PREX1, JAML, ZBTB32, RFTN1, ACTA2, ID2, MYADM, FAIM, CD160, FAM167A, MPZL1, CORO1C, TFEC, BCAT1, FGD2, RFLNB, SAMD3, PGLS, LIMS2, CDCA7, TOX, NECAB3, PRDX1, FCRL4, ARID3A, SLC27A3, CKLF-CMTM1, DNASE1L3, NIBAN1, ADAP1, CCND2, ATP6V1D, DIAPH1, EHBP1L1, PTCRA, PRR11, ARPC5L, LYZ, TPX2, ENDOG, CD80, DOCK1, SMPD3, TYMS, RAB33A, MXD3, DESI1, DTX3, FCER1G, MAP4K1, HMGB3, TYMP, FAM89B, RASGRP1, BTNL9, COMTD1, GLRX3, CD68, CSF2RA, ITGAX, CXCR4, SNX8, PLXNB2, KIRREL3, CIB1, KLHL35, DUSP5, CKS2, TBKBP1, SLC9D1, GPKOW, BCAR3, NT5DC2, TIFAB, FGR, H2BC9, MPST, ERICH3, VANGL1, SAMHD1, SERPINF1, GSTA4, AGFG2, TYROBP, IMPA2, CST3, DLGAP5, GZMB, NANS, NET1, CEP55, PLPP3, VPS25, CLEC4C, ARHGAP27, UPK3A, SGCA, CDT1, TKT, KIF3B, EZH2, FBXO6, RASD1, ANG, TBX21, PARP9, ARPC1B, SELENOM, HIVEP3, DBN1, KPNA2, CDC45, SHCBP1, LY96, MATCAP1, CDV3, ACSM3, CPEB4, SND1, LMNA, LILRA4, CD1C, OVOL3, CCDC28B, ORC6, PEBP4, IFI27, TRIM47, CCDC50, CCR7, CAPNS1, KNL1, GRN, CFAP126, LILRB4, SRGN, NKG7, BSPRY, FAS, DUS2, TMEM65, SCD, SIGLEC10, IDNK, GABARAPL2, DMXL2, ITM2A, CAMKK2, PRCD, FES, SCN9A, OTULINL, ABRACL, SYT11, CD86, SCARB1, CD151, C12orf75, ACY3, BHLHE41, BPGM, FUT7, DNAAF4, OAS1, IL2RB, DCAF12, IFI30, HMOX1, ZMIZ1, BIRC5, CLEC7A, PLAC8, MTHFD2, RRM2, MT1X, RHOU, RGS10, TRPV2, CHRFAM7A, PCLAF, GPR25, PAQR7, LCP2, NQO1, ITGB7, AICDA, YWHAH, MYO1F, GSN, CHP1, JPT1, ADGRG5, LRRC26, VDAC1, ANXA4, NINJ2, FASN, SPACA9, SMIM5, PLD4, TIMM8B, PXMP2, TMCC3, PPP1R14B, AGPAT4, CA8, FCER1A, ISG15, PACSIN1, IZUMO4, GAS6, SCT, DEF8, DYNLL1, ADGRE5, SLC1A5, EHD3, SCAMP5, S100A10, CTSC, TPM2, ACTG1, BIN2, H2BC15, GRAP2, KREMEN2, STK39, CENPE, ECI1, CPNE5, FSCN1, PTMS, YIF1B, MT2A, C1orf216, SLC25A19, ENC1, RASSF4, ACP5, DHRS9, GEMIN7, H2AJ, DPYSL2, ASL, IL2RA, THEMIS2, TRERF1, TSPO, MX1, ECE2, CLIC3, ANXA2, PRADC1, PUS10, SLC6A9, SEC61B, TESC, LTK, BTN1A1, RRAS, MAP7D1, TST, NCAPG, GRHPR, PMVK, BID, PHACTR2, SEMA7A, DCPH1, USP46, EBI3, NIPSNAP3A, SOX5, STARD8, ITGB2, KCTD12, GAPDH, MTHFD1, CKLF, PIF1, BUB1B, GNG3, CD36, CEACAM21, HCK, THBD

Column: NIHMS1668578-supplement-S2_Table.csv--GeneName
Caption: across naive, memory, and activated memory B cells are shown in Table S1 and **Table S2**
Genes (430): MS4A6A, VPS25, PLA2G2F, LTK, PEBP4, KIF3B, HOXB7, CAPN1, PPP1R14B, SAMD3, HIVEP3, GLUL, GLRX3, RASSF4, KREMEN2, ARHGAP27, ISG15, ENC1, IL3RA, KCTD12, FAS, TRPV2, SPMIP6, CD151, TP53I3, BSPRY, TAS1R3, MATCAP1, SOX5, SERPINB6, IDO1, NIPSNAP3A, FCRL4, LCP2, CD1C, ORC6, CORO1C, HSBP1, MAP7D1, PIH1D1, SPACA9, NT5DC2, BID, GPKOW, STK39, RAB31, BPGM, ANXA4, SHCBP1, CENPE, GNG3, SMIM14, CCDC50, CPTP, TXN, MPST, FAM89B, CDCA7, IZUMO4, SERPING1, CAMKK2, GZMM, PTGDS, KIRREL3, MACC1, CD99, LGMN, ARPC5L, FAM167A, FNIP2, CPVL, ZBTB32, CXCR3, OTULINL, WEE1, PCLAF, PRCD, ANG, DMXL2, TESC, RRAS, CDK5, PHACTR2, TIFAB, MTHFD1, BCAR3, CD300C, DNAH8, PLD4, SLC1A5, RFLNB, JOSD2, SCN9A, LMNA, SRGN, HCK, S100A10, ARPC1B, SRGAP2B, CD226, DIAPH1, CIB1, TNF, GRAP2, TBX21, PTPN18, RHOU, PREX1, LY96, IQGAP2, GRHPR, PTMS, CEP55, FAIM, DHRS9, TNFRSF1B, PLEKHO2, MXD3, ADAP1, MKI67, OPTN, SCARB1, TIMM8B, SCX, TKT, CCDC167, SACK1H, BATF, SCAMP5, SAMHD1, TMEM65, OVOL3, C12orf75, YIF1B, GAS6, ERICH3, RASD1, DYNLL1, GSTA4, FES, DNAAF4, PLEKHD1, TYROBP, LYZ, CCDC24, BCAT1, PLXNC1, CNFN, PYCARD, IL2RA, VDAC1, CXCR4, PAQR4, SLC27A3, H2BC15, TRIM47, SMIM5, NKG7, EBI3, MTHFD2, SERPINB8, GZMH, CHP1, CPEB4, MGLL, TSPO, CST3, SUB1, ECE2, MAP1A, DCPH1, LDLR, JPT1, LOC102724971, SMPD3, DESI1, PIF1, MT1E, FCRL5, SHTN1, SNX8, ATP6V1D, ROGDI, PTP4A2, ACTA2, C1orf216, ABRACL, CD4, CA8, SERPINF1, MYADM, ASPM, KNL1, CAPNS1, SLC25A19, EHBP1L1, CCND2, BIN2, ADGRG5, PLAC8, PHF19, PXMP2, ADAM15, TBC1D7, PIK3R6, CACNA1D, BHLHE41, ID2, PLPP3, THEMIS2, GRN, CDV3, SCT, PDE1B, DOCK1, CEP15, ARHGAP11B, ZYX, NET1, VSIR, CDK2AP1, TYMS, CLEC9A, SMCO4, CKLF-CMTM1, EHD3, SOCS2, GSN, GPR25, ACP5, CSF2RA, CPPED1, TST, SLC9D1, CDT1, ILK, ZMIZ1, CCNE1, GLIPR2, MX1, CLEC7A, CPNE5, GPR34, DCAF12, CELA1, TCN2, MT2A, MPZL1, TRIP10, SCD, S100A11, DNASE1L3, ARID3A, SEMA7A, CD36, GABARAPL2, PACSIN1, TPX2, NANS, BUB1B, ZBED2, TYMP, UPK3A, BOC, DUS2, HCST, H2AJ, ITGAX, FUT7, ACY3, NICOL1, MAP1LC3A, SPR, TRERF1, RRM2, NQO1, SLC6A9, NINJ2, SIGLEC10, VANGL1, GEMIN7, H2BC9, FGR, TMIGD2, AGFG2, FBXO6, STARD8, DUSP5, DTX3, PARM1, JAML, CLIC3, BTN1A1, LIMK1, AGPAT4, ANO8, TOX, DST, PLPP2, RGCC, IFI27, IRAG2, EGFL7, SGCA, MTCH2, PTCRA, SANBR, VAMP5, SIGLEC6, CCR7, BFSP2, EFHD2, BAK1, IL2RB, MAP4K1, CALHM2, GAPDH, SUSD1, N4BP2, CEACAM21, CD86, PRDX1, CMTM3, ENDOG, RFTN1, DLGAP5, ECI1, CD68, SPATS2, CCDC28B, TFEC, CD160, CYRIA, MYO1F, FSCN1, CFAP126, KLHL35, ADGRE5, ESYT2, LILRA4, PGLS, PUS10, PLAAT2, DEF8, NECAB3, KEAP1, GZMB, HMOX1, COMTD1, SND1, ACSM3, COMMD4, IDNK, TBKBP1, BIRC5, FABP5, IFI30, DBN1, LILRB4, MT1X, ACTG1, FGD2, TGFBI, BIK, PRR11, OAS1, CRIP1, FCER1G, DPYSL2, CRACR2B, CKLF, POU4F1, SELENOM, CDK1, SRGAP2, CUX1, CDC45, STAC3, PLXNB2, BTNL9, SEC61B, PAQR7, PMVK, ANXA2, CLEC4C, CTSC, RAB33A, CD80, RGS10, ITGB7, USP46, KPNA2, LIMS2, RAD17, AICDA, HMGB3, ITM2A, MRPL40, FLNB, TRIM59, ITGB2, LITAF, TMCC3, PARP9, EZH2, CDC20, FASN, PRADC1, BLMH, SYT11, CKS2, CDKN3, TPM2, LRRC26, RASGRP1, CHRFAM7A, BHLHE40, THBD, ARMC2, TFPT, YWHAH, LMAN1L, IFNLR1, IMPA2, KIF11, FCER1A, ASL, NIBAN1, ARPC5, NCAPG
